Source: Rummagene, which extracts columns of genes from supplementary tables. Genes are given as human symbols even where the study used another organism, and not in the table's order.

Genes (5): SCRIB, ARHGEF7, VIM, NUMA1, GIT1
Column: main.nxml--Protein
Caption: screens along with wild type Scribble. The results from these screens are summarized in **Table 2**  S1448 is required for interaction with Numa1SCRIBVIMNUMA1GIT1ARHGEF7

Paper: PMC4919504
